Gene lists read by software from the paper's tables and supplementary files (Rummagene). Names were converted to human gene symbols, whatever the organism studied; row order is not kept.

Genes (2494): A4GALT, AAK1, ABCA1, ABCA3, ABCA6, ABCC1, ABCC9, ABCD4, ABCG1, ABCG2, ABHD12, ABHD2, ABI3, ABLIM1, ABRACL, ABT1, ACAP2, ACAT2, ACE, ACHE, ACKR1, ACKR3, ACOT7, ACOX1, ACP5, ACSL4, ACSL5, ACTA2, ACTB, ACTN1, ACTN4, ACTR2, ACTR3, ADA2, ADAM10, ADAM15, ADAM17, ADAM8, ADAMTS1, ADAMTS4, ADAMTS5, ADAMTS9, ADAMTSL4, ADAP2, ADAR, ADCY7, ADD3, ADGRE5, ADGRF5, ADGRG1, ADGRL2, ADGRL3, ADGRL4, ADHFE1, ADIPOR2, ADIRF, ADK, ADRA2A, ADRB2, ADSS1, ADSS2, AEBP1, AFAP1L1, AFDN, AFF4, AFTPH, AGAP1, AGO2, AGO4, AGPAT5, AGTR1, AHI1, AHNAK, AHR, AIF1, AIMP2, AK1, AKAP1, AKAP12, AKAP13, AKR1B1, ALCAM, ALDH1A1, ALDH2, ALOX5, ALS2, ALYREF, AMBRA1, AMD1, AMFR, ANGPT1, ANGPT2, ANGPTL2, ANGPTL4, ANGPTL5, ANK2, ANKIB1, ANKRD11, ANKRD12, ANKRD13A, ANKRD17, ANKRD28, ANKRD44, ANO1, ANO6, ANP32A, ANP32E, ANTXR2, ANXA1, ANXA2, ANXA3, ANXA4, ANXA5, ANXA7, AOAH, AOC1, AOC3, AP1B1, AP1S3, AP2A2, AP2S1, AP4S1, APELA, APEX1, APLP2, APOA1, APOD, APOE, APOLD1, APRT, AQP1, AQP3, AR, ARAP2, ARAP3, ARF1, ARF6, ARFGEF3, ARGLU1, ARHGAP10, ARHGAP12, ARHGAP18, ARHGAP21, ARHGAP22, ARHGAP25, ARHGAP26, ARHGAP27, ARHGAP29, ARHGAP30, ARHGAP31, ARHGAP42, ARHGAP6, ARHGDIA, ARHGDIB, ARHGEF10L, ARHGEF12, ARHGEF17, ARHGEF2, ARHGEF28, ARHGEF3, ARHGEF7, ARID4A, ARID4B, ARID5B, ARIH1, ARL4A, ARL4C, ARL4D, ARL5B, ARL6IP1, ARL6IP5, ARPC1A, ARPC1B, ARPC2, ARPC3, ARPC4, ARPC5, ARPC5L, ARRB1, ARRDC1, ARRDC2, ARRDC3, ARSB, ARSK, ASGR2, ASL, ASNS, ASPH, ASPN, ASRGL1, ASXL1, ASXL2, ATAD2, ATF3, ATF4, ATF6, ATG101, ATG3, ATP10D, ATP11C, ATP13A3, ATP1B1, ATP1B3, ATP2A2, ATP2A3, ATP2B1, ATP2B4, ATP5F1B, ATP5MC2, ATP5MG, ATP5MK, ATP5PF, ATP6AP1, ATP6AP2, ATP6V0B, ATP6V0C, ATP6V0D1, ATP6V1E1, AUTS2, AVPI1, AVPR1A, AXL, B2M, B3GLCT, B3GNT2, B4GALT1, BACH1, BASP1, BATF3, BAZ1A, BBLN, BCAM, BCAR3, BCHE, BCL10, BCL11B, BCL2, BCL2A1, BCL2L11, BCL3, BCL6, BCOR, BCR, BGN, BHLHE41, BICC1, BIN1, BIRC3, BLK, BLMH, BLTP1, BMP2K, BMP3, BMP4, BMP7, BRD2, BRI3, BRIX1, BST1, BTF3, BTG1, BTG2, BTK, BTN3A3, BUD23, BZW1, BZW2, C1QA, C1QB, C1QC, C1QTNF1, C1QTNF3, C1QTNF5, C1QTNF6, C1R, C1S, C2, C3, C3AR1, C5AR1, C5AR2, CAB39, CACHD1, CADM1, CALCRL, CALD1, CALM2, CALML4, CALR, CALU, CAMK1, CAMK1D, CAMK2N1, CANX, CAP1, CAPG, CAPN12, CAPNS1, CAPZA1, CARD11, CARHSP1, CASS4, CASTOR1, CAV1, CAV2, CAVIN1, CAVIN2, CBFA2T3, CBFB, CBL, CBLB, CBR3, CCDC50, CCDC59, CCDC80, CCDC88A, CCDC88C, CCK, CCL21, CCN1, CCN2, CCN3, CCND1, CCND2, CCND3, CCNL1, CCNY, CCNYL1, CCR1, CCR5, CCR7, CCT2, CCT3, CCT4, CCT5, CCT6A, CCT7, CD14, CD151, CD164, CD2, CD200R1, CD247, CD248, CD300E, CD34, CD37, CD3D, CD3E, CD3G, CD40, CD44, CD46, CD48, CD53, CD55, CD59, CD68, CD72, CD74, CD82, CD83, CD84, CD86, CD9, CD93, CD99, CDC25B, CDC42, CDC42EP3, CDC42EP5, CDC42SE1, CDC42SE2, CDC50A, CDH13, CDH5, CDH6, CDK14, CDK17, CDK19, CDK2AP2, CDK6, CDKN1A, CDKN1B, CDKN1C, CDKN2D, CDO1, CEBPB, CEBPD, CEBPZ, CELF1, CELF2, CEMIP2, CEP68, CEP83, CEP85L, CERT1, CFB, CFD, CFL1, CFL2, CFLAR, CHAD, CHCHD10, CHD1, CHD2, CHD3, CHD4, CHD7, CHKA, CHN2, CHP2, CHPF, CHPT1, CHRAC1, CHRDL1, CHRNB1, CHST1, CHST13, CIB1, CISH, CITED2, CKS2, CLCN3, CLDN1, CLDN5, CLDND1, CLEC11A, CLEC12A, CLEC14A, CLEC2B, CLEC3B, CLEC7A, CLIC2, CLIC4, CLINT1, CLTC, CMKLR1, CMTM4, CMTM6, CMTM7, CMTM8, CNDP2, CNKSR3, CNN1, CNN2, CNOT1, CNOT6L, CNPY3, CNTRL, COBLL1, COL11A1, COL12A1, COL14A1, COL15A1, COL16A1, COL18A1, COL1A1, COL1A2, COL27A1, COL3A1, COL4A1, COL4A2, COL5A1, COL5A2, COL5A3, COL6A1, COL6A2, COL6A3, COL6A6, COL8A1, COL8A2, COLEC12, COLGALT1, COQ10B, CORO1A, CORO1C, COTL1, COXFA4, COXFA4L2, CPA3, CPE, CPEB2, CPEB4, CPM, CPNE1, CPNE8, CPT1A, CPXM1, CPXM2, CR2, CRABP1, CRACR2B, CREB1, CREB3L1, CREB5, CREG1, CREM, CRIM1, CRIP1, CRIP2, CRISPLD1, CRISPLD2, CRKL, CRLF2, CRLF3, CRTC3, CRYBB1, CSF1, CSF1R, CSF2RA, CSF2RB, CSF3, CSGALNACT1, CSK, CSNK1A1, CSNK1G2, CSRNP1, CSRP1, CSRP2, CST6, CSTB, CTNNA1, CTNNAL1, CTSA, CTSB, CTSC, CTSD, CTSF, CTSK, CTSS, CTSV, CTSZ, CTTNBP2, CTTNBP2NL, CUX1, CXADR, CXCL1, CXCL12, CXCL14, CXCL16, CXCL2, CXCL3, CXCL6, CXCL8, CXCR4, CYFIP2, CYGB, CYLD, CYRIA, CYRIB, CYSLTR2, CYTH1, CYTH3, CYTH4, CYYR1, DAAM1, DAB2, DAPK1, DAZAP2, DBI, DBN1, DBNDD2, DCAF5, DCLK1, DCN, DDAH2, DDC, DDIT3, DDIT4, DDX18, DDX21, DDX24, DDX46, DEK, DENND10, DENND1B, DENND4A, DENND4C, DENND5A, DENR, DES, DGKD, DGKH, DGKZ, DHRS7, DHRS9, DIAPH1, DIAPH2, DIP2B, DIPK1B, DKC1, DKK2, DKK3, DLC1, DLG1, DLG5, DLL4, DMD, DNAJB12, DNAJB4, DNAJC12, DNAJC21, DNAJC3, DNAJC5, DNASE2, DNMT3A, DNPH1, DNTTIP2, DOCK10, DOCK11, DOCK2, DOCK4, DOCK6, DOCK8, DOCK9, DOK2, DOT1L, DPT, DPY19L1, DPYSL2, DPYSL3, DRAM2, DSTN, DTX1, DUSP1, DUSP10, DUSP11, DUSP2, DUSP23, DUSP4, DUSP5, DUSP6, DYNC1LI2, DYNLL1, DYNLT3, DYRK1A, DYRK2, DYRK3, EAF1, EBF1, EBF2, EBF3, EBNA1BP2, ECE1, ECM1, ECM2, ECRG4, ECSCR, EDARADD, EDEM1, EDEM3, EDIL3, EDNRA, EDNRB, EEF1A1, EEF1B2, EEF1G, EEIG1, EFEMP1, EFHD1, EFHD2, EFNA1, EFNB2, EFR3A, EGFL7, EGLN1, EGLN3, EGR1, EHD2, EHD4, EIF1AX, EIF1B, EIF2AK2, EIF2S1, EIF2S2, EIF3A, EIF3D, EIF3E, EIF3J, EIF3K, EIF3M, EIF4A1, EIF4B, EIF4E, EIF5, EIF5A, EIF5B, ELF1, ELK3, ELK4, ELL, ELL2, ELMO1, ELN, ELOB, ELOVL7, EMB, EMCN, EMG1, EMILIN2, EML1, EML4, EMP1, EMP3, ENDOD1, ENG, ENKUR, ENPP2, ENPP5, ENSA, ENTPD1, ENTPD4, EPAS1, EPB41, EPB41L2, EPB41L3, EPDR1, EPHA3, EPHB4, EPHX1, EPHX2, EPN2, EPRS1, EPS15, EPS8, EPSTI1, ERBIN, ERF, ERG, ERN1, ESAM, ESCO1, ESF1, ESYT1, ETF1, ETS1, ETS2, ETV1, ETV2, ETV3, EVA1C, EVI2A, EVI2B, EVI5, EXOC6, EXTL3, EZH2, EZR, F13A1, F2R, F2RL3, F3, F8, FAAP20, FABP5, FAM107B, FAM110D, FAM13A, FAM162B, FAM167B, FAM174B, FAM222B, FAM234A, FAM241A, FAM32A, FAM3C, FAT1, FAT4, FBL, FBLIM1, FBLN1, FBLN2, FBLN5, FBN1, FBP1, FBXO30, FBXW11, FCER1A, FCER1G, FCER2, FCGR1A, FCGR2B, FCGRT, FCHSD2, FERMT1, FERMT3, FES, FGD4, FGD6, FGF18, FGF7, FGL2, FGR, FHL1, FHL3, FILIP1, FILIP1L, FJX1, FKBP11, FKBP15, FKBP1A, FKBP5, FLI1, FLNA, FLNB, FLNC, FLOT1, FLRT2, FLT1, FLT3LG, FLT4, FMN1, FMNL3, FMOD, FNBP1, FNBP1L, FNIP2, FOS, FOSB, FOSL1, FOSL2, FOXC2, FOXN2, FOXN3, FOXP1, FOXP2, FRAT1, FRAT2, FRMD3, FRMD4A, FRMD4B, FRMD6, FRY, FRYL, FSCN1, FSTL1, FTH1, FTL, FTSJ3, FUBP1, FURIN, FXYD1, FXYD5, FXYD6, FYB1, FZD6, G0S2, G3BP1, GABARAPL2, GADD45A, GADD45G, GADD45GIP1, GALNT1, GALNT15, GALNT18, GAPDH, GAR1, GARRE1, GARS1, GAS1, GAS2L3, GAS6, GAS7, GATA2, GATA3, GCC2, GCH1, GCNT4, GCSAML, GEM, GFPT2, GGTA1, GID4, GIMAP1, GIMAP8, GJA1, GJA4, GJC1, GKAP1, GLB1, GLO1, GLRX, GLS, GLUL, GMFG, GMNN, GMPS, GNA12, GNA13, GNA15, GNAI2, GNB2, GNG11, GNG12, GNG2, GNG4, GNL2, GNL3, GNPTAB, GNS, GOLM1, GPBP1, GPC1, GPC3, GPC6, GPD2, GPIHBP1, GPM6A, GPNMB, GPR137B, GPR146, GPR171, GPR183, GPR34, GPR35, GPR65, GPRC5A, GPSM3, GPX1, GPX3, GRAMD2B, GRAP2, GRB10, GRB2, GREM1, GRK2, GRK3, GRK5, GRN, GRSF1, GSE1, GSN, GSPT1, GSTM3, GTPBP4, GUCY1A1, GUCY1B1, GUSB, GXYLT2, GYPC, H1-2, H1-4, HAS1, HBEGF, HBS1L, HCK, HCLS1, HCST, HDC, HEBP1, HEG1, HERPUD1, HES1, HEXB, HEY2, HFE, HHEX, HIC1, HIF1A, HIGD1A, HINT1, HIP1, HIPK1, HIPK3, HIVEP3, HK1, HK2, HLF, HMGA1, HMGB2, HMGCR, HMOX2, HNMT, HNRNPA1, HNRNPA2B1, HNRNPA3, HNRNPAB, HNRNPD, HNRNPDL, HNRNPF, HNRNPH1, HNRNPH3, HNRNPK, HNRNPM, HOMER1, HOMER3, HOPX, HOXD9, HPGD, HPGDS, HPRT1, HPS5, HPSE, HRCT1, HRH4, HS3ST1, HS6ST1, HSD3B7, HSDL2, HSF2, HSP90AA1, HSP90AB1, HSP90B1, HSPA2, HSPA8, HSPA9, HSPB1, HSPB8, HSPD1, HSPE1, HSPG2, HTRA3, HUWE1, HYAL2, HYPK, ICAM3, ICOS, ICOSLG, ID1, ID2, ID3, ID4, IDH2, IER3, IER5, IFI30, IFI6, IFIH1, IFIT5, IFNAR1, IFNGR1, IFRD1, IFT27, IFT57, IGF1, IGF2, IGFBP2, IGFBP3, IGFBP5, IGFBP6, IGFBP7, IGSF10, IGSF6, IKZF1, IKZF2, IKZF3, IL10, IL10RA, IL11, IL13RA1, IL17RA, IL17RB, IL1R1, IL1R2, IL2RA, IL2RG, IL33R, IL3RA, IL4R, IL6, IL6R, IL7R, ILF2, IMMT, IMP3, INF2, INHBA, INO80C, INPP4B, INPP5A, INPP5B, INPP5D, INPP5F, INTS6, IPMK, IPO11, IQCN, IQGAP1, IQGAP2, IRAG1, IRAG2, IRAK2, IRF2, IRF2BP2, IRS2, ISCU, ISLR, ISYNA1, ITGA1, ITGA11, ITGA6, ITGA7, ITGAL, ITGB1, ITGB2, ITGB4, ITGB7, ITGBL1, ITIH5, ITK, ITM2B, ITM2C, ITPK1, ITPKB, ITPKC, ITPR1, ITPR2, ITPRID2, ITSN2, JAG1, JAK2, JAK3, JAM2, JAML, JARID2, JAZF1, JCAD, JMJD1C, JMY, JPT1, JUN, JUNB, JUND, KANK3, KATNAL1, KBTBD2, KCNA3, KCNE3, KCNE4, KCNJ2, KCNJ8, KCNK12, KCNK5, KCNN4, KCNQ1, KCTD12, KCTD20, KDM6B, KDM7A, KDR, KERA, KIF21B, KIT, KITLG, KLF2, KLF5, KLF6, KMT2A, KMT2C, KMT2E, KPNA3, KPNA4, KRCC1, KTN1, L1CAM, LAMA4, LAMB1, LAMP1, LAMTOR1, LAMTOR4, LAPTM5, LAT, LAT2, LAYN, LBH, LBR, LCP1, LCP2, LDB2, LDHA, LDLRAD4, LDOC1, LENG8, LEPR, LEPROT, LFNG, LGALS3, LGALS9, LGMN, LHFPL6, LIF, LIFR, LIMA1, LIMCH1, LIMD2, LIMS1, LIPA, LITAF, LMCD1, LMNA, LMO2, LMO4, LMOD1, LOX, LOXL1, LOXL2, LPAR1, LPCAT2, LPCAT3, LPIN2, LPL, LPXN, LRBA, LRP1, LRPAP1, LRRC1, LRRC17, LRRC25, LRRC32, LRRC8C, LRRC8D, LRRFIP1, LRRFIP2, LRRN3, LRRN4CL, LSP1, LTB, LTBP1, LTBP3, LTBP4, LTC4S, LUC7L, LUC7L3, LUM, LUZP2, LY6E, LYL1, LYN, LYST, LYVE1, M6PR, MACF1, MAF, MAFB, MAFF, MAGI1, MAGI3, MAGOH, MAMDC2, MAML2, MAN1A1, MAN2B1, MAOA, MAP1A, MAP1B, MAP1LC3A, MAP1LC3B, MAP2, MAP2K3, MAP3K1, MAP3K20, MAP3K3, MAP3K8, MAP4K2, MAP4K4, MAPK1, MAPK12, MAPK6, MAPRE2, MARCHF3, MARCKS, MARVELD1, MAST4, MAT2A, MBD2, MBNL1, MBNL2, MCAM, MCL1, MCOLN1, MCTP1, MCTP2, MDFIC, MECOM, MED25, MED31, MEDAG, MEF2A, MEF2C, MEFV, MEOX1, MEOX2, METAP2, METRNL, MFAP4, MFAP5, MFGE8, MFHAS1, MFSD1, MGA, MGAT4A, MGAT5, MGST2, MGST3, MICAL3, MID1, MIF, MIF4GD, MIMS2, MITF, MKNK1, MKX, MMP14, MMP16, MMP19, MMP2, MMP25, MMRN1, MMRN2, MN1, MOB1A, MOB3A, MORC4, MOSPD2, MPDU1, MPDZ, MPHOSPH10, MPP7, MRC1, MRC2, MREG, MRPL14, MRPL16, MRPL23, MRPL33, MRPS10, MRPS6, MRTO4, MS4A2, MSN, MSR1, MSX1, MT-ATP6, MT-ND1, MT-ND3, MT-ND4, MT-ND5, MT-ND6, MTCH2, MTCL1, MTSS1, MTUS1, MUSTN1, MX1, MXI1, MXRA5, MXRA7, MXRA8, MYB, MYBL1, MYC, MYCBP2, MYCL, MYCT1, MYH10, MYH11, MYH9, MYL6, MYL9, MYLK, MYO10, MYO1B, MYO1G, MYO5A, MYO6, MYO9B, MYOC, MYOCD, N4BP2L2, NAA20, NAAA, NABP1, NACA, NAMPT, NAP1L1, NAPA, NARS1, NAT14, NAV2, NBL1, NCEH1, NCF1, NCF4, NCKAP1L, NCKAP5, NCOA2, NCOA7, NCOR2, NCR3, NDEL1, NDRG1, NDST2, NDUFB10, NDUFB8, NDUFS2, NDUFS8, NECAP2, NECTIN2, NEDD4, NEDD9, NEK6, NET1, NEXN, NFAT5, NFATC1, NFATC2, NFATC4, NFE2L1, NFIA, NFIL3, NFIX, NFKB1, NFKB2, NFKBIA, NFKBIB, NFKBID, NFKBIZ, NHERF1, NHERF2, NHP2, NHSL3, NIBAN1, NIBAN2, NID2, NIFK, NIN, NINJ1, NISCH, NKG7, NOCT, NOLC1, NOP10, NOP2, NOP53, NOP56, NOP58, NOS3, NOTCH1, NOTCH3, NPC2, NPDC1, NPM1, NPNT, NPPC, NR2F1, NR2F2, NR3C1, NR4A1, NR4A2, NR4A3, NRDC, NRIP1, NRK, NRP1, NRP2, NSD3, NSMCE1, NT5C3A, NT5DC3, NTAN1, NTN1, NTRK2, NUCLEOLIN, NUDT4, NUDT9, NUP153, NUP98, NUPR1, NXN, NXT1, OAT, OAZ1, OCIAD2, ODC1, OGFRL1, OGN, OLFM2, OLFML1, OLFML2A, OLFML2B, OSBPL11, OSBPL8, OSBPL9, OSMR, OSR2, OST4, OSTF1, OTULIN, OTULINL, OXSR1, P2RX1, P2RY1, P2RY12, P3H2, P4HA2, P4HA3, PA2G4, PABPC1, PACS1, PACSIN2, PAG1, PAK2, PAK3, PALLD, PALM, PALM2AKAP2, PALMD, PALS2, PAM, PAMR1, PAOX, PAPPA, PARD3, PARD6G, PARM1, PARVB, PARVG, PATL1, PAWR, PCDH1, PCDH17, PCF11, PCOLCE2, PCSK6, PDCD10, PDCD4, PDE1C, PDE3A, PDE3B, PDE4A, PDE4B, PDE4D, PDE5A, PDE7A, PDGFA, PDGFB, PDGFC, PDGFD, PDGFRA, PDGFRB, PDGFRL, PDK4, PDLIM1, PDLIM3, PDLIM4, PDLIM5, PDPN, PDS5A, PDXK, PEAR1, PECAM1, PELI1, PELI2, PEPD, PFDN5, PFDN6, PFKFB3, PFKL, PFN1, PGD, PGM2, PGM5, PGPEP1, PGRMC1, PHC2, PHLDA1, PI16, PICALM, PIK3AP1, PIK3CA, PIK3CG, PIK3R3, PIK3R5, PIK3R6, PIM1, PIM3, PIP4K2A, PIP5K1C, PKDCC, PKHD1L1, PKIB, PKIG, PKP4, PLAAT3, PLAC9, PLAGL1, PLAT, PLAU, PLAUR, PLCB1, PLCE1, PLCG1, PLCG2, PLCL1, PLD3, PLD4, PLEK, PLEKHA2, PLEKHB2, PLEKHF2, PLEKHM1, PLEKHO1, PLEKHO2, PLGRKT, PLIN2, PLK2, PLK3, PLN, PLP2, PLPP1, PLPP3, PLS3, PLSCR4, PLXDC1, PLXDC2, PLXNC1, PLXND1, PMAIP1, PMEPA1, PMP22, PNO1, PNPLA2, PNRC2, PODN, PODXL, POGLUT3, POLB, POLD3, POLR1F, POSTN, POU2F2, PPA1, PPARD, PPAT, PPDPF, PPFIBP1, PPIA, PPIC, PPIF, PPIG, PPIH, PPL, PPM1F, PPP1CB, PPP1R10, PPP1R12A, PPP1R13B, PPP1R14A, PPP1R15A, PPP1R16B, PPP1R3C, PPP2CA, PPP2R3C, PPP2R5A, PPP2R5C, PPP3CA, PPP3CC, PPP4R2, PPP4R3A, PPP6R1, PPT1, PRDM1, PRDX1, PRDX2, PRDX6, PRELID3B, PREX1, PREX2, PRKACB, PRKAR1A, PRKAR2B, PRKCA, PRKCB, PRKCH, PRKCZ, PRKG1, PRMT1, PROCR, PROX1, PRPF38B, PRPF40A, PRR13, PRR5L, PRRC2C, PRRX1, PRRX2, PRSS23, PRXL2A, PSENEN, PSMA1, PSMA4, PSMB10, PSMB8, PSMB9, PSMD12, PSMD13, PSME1, PSME2, PSTPIP1, PTAFR, PTBP3, PTGDS, PTGER4, PTGES, PTGES3, PTGIS, PTGS1, PTH1R, PTK2B, PTMA, PTMS, PTN, PTPN1, PTPN11, PTPN12, PTPN13, PTPN14, PTPN18, PTPN2, PTPN22, PTPN3, PTPN6, PTPRB, PTPRC, PTPRE, PTPRJ, PTPRM, PTPRU, PTX3, PUM1, PUM3, PVR, PXK, PXN, PYGB, PYGL, QKI, QSOX1, R3HDM4, RAB10, RAB11A, RAB11B, RAB11FIP1, RAB13, RAB21, RAB27A, RAB27B, RAB31, RAB32, RAB38, RAB44, RAB5C, RAB6B, RAB7A, RAB8B, RABAC1, RAC1, RAC2, RAC3, RACK1, RAD21, RAD23B, RAF1, RALB, RALBP1, RALGAPA2, RALGDS, RAMP1, RAMP2, RAMP3, RAN, RANBP1, RANBP2, RAP1A, RAP1B, RAP2A, RAP2B, RAPGEF2, RAPGEF4, RARA, RARRES1, RARRES2, RASA2, RASA3, RASA4B, RASAL2, RASD1, RASGEF1B, RASGRP3, RASIP1, RASL11A, RASL12, RASSF1, RASSF3, RASSF4, RASSF8, RBIS, RBM17, RBM24, RBM3, RBM39, RBM47, RBM7, RBM8A, RBMS2, RBP4, RBP7, RBPJ, RBPMS, RCAN1, RCAN3, RCN2, RECK, REEP3, REL, RELL1, RELN, RESF1, RETREG1, RFC3, RFFL, RGCC, RGL1, RGS1, RGS10, RGS13, RGS16, RGS2, RGS3, RGS5, RHEX, RHOB, RHOF, RHOG, RHOH, RHOJ, RHOQ, RHOU, RHPN1, RILPL1, RILPL2, RIN2, RIN3, RIOK1, RIPOR1, RIPOR2, RNASE4, RNASE6, RNASEK, RND1, RND3, RNF10, RNF11, RNF122, RNF125, RNF130, RNF144B, RNF149, RNF152, RNF181, RNF19B, RNF20, RNF38, RNH1, RNPEPL1, RNPS1, ROBO4, ROCK1, ROCK2, RORA, RPL10, RPL10A, RPL11, RPL12, RPL13, RPL13A, RPL14, RPL15, RPL18, RPL18A, RPL19, RPL21, RPL22L1, RPL23, RPL23A, RPL24, RPL26, RPL27, RPL27A, RPL28, RPL29, RPL3, RPL30, RPL31, RPL32, RPL34, RPL35, RPL35A, RPL36, RPL36AL, RPL37, RPL37A, RPL38, RPL39, RPL4, RPL5, RPL6, RPL7, RPL7A, RPL8, RPL9, RPLP0, RPLP1, RPLP2, RPRML, RPS10, RPS11, RPS12, RPS13, RPS14, RPS15, RPS15A, RPS16, RPS17, RPS18, RPS19, RPS2, RPS20, RPS21, RPS23, RPS24, RPS25, RPS26, RPS27, RPS28, RPS29, RPS3, RPS3A, RPS4X, RPS5, RPS6, RPS6KA1, RPS6KA3, RPS6KB1, RPS7, RPS8, RPS9, RPSA, RRAD, RRAGC, RREB1, RRP15, RRP1B, RSAD2, RSBN1, RSL1D1, RSL24D1, RTL5, RUFY3, RUNX2, RXFP2, RXRA, RYR1, S100A1, S100A10, S100A11, S100A13, S100A16, S100A2, S100A4, S1PR1, SACM1L, SAFB, SAMD4A, SAMM50, SAMSN1, SAP18, SARAF, SARS1, SAT1, SATB1, SBF1, SBSPON, SCAMP2, SCARA5, SCARB1, SCARB2, SCARF1, SCIN, SCN3A, SCUBE3, SDC1, SDC2, SDC3, SDC4, SDE2, SDF2L1, SEC11C, SEC14L1, SELENOI, SELENOM, SELENOT, SELPLG, SEMA3C, SEMA3D, SEMA3F, SEMA3G, SEMA4A, SEMA4B, SEMA5A, SEMA6A, SEMA6B, SEPTIN10, SEPTIN11, SEPTIN6, SEPTIN7, SEPTIN9, SERBP1, SERINC1, SERINC2, SERINC3, SERP1, SERPINB1, SERPINE1, SERPINE2, SERPINF1, SERPING1, SERPINI1, SF3B1, SFMBT1, SFPQ, SFRP2, SFRP4, SFT2D1, SGCD, SGIP1, SGK1, SGMS2, SH2B3, SH2D3C, SH3BGRL2, SH3BGRL3, SH3BP2, SH3GLB1, SH3GLB2, SH3KBP1, SH3PXD2A, SHB, SHE, SHISA2, SHISAL1, SHROOM4, SHTN1, SIK1, SIPA1L1, SIRPA, SIT1, SKAP1, SKAP2, SKIL, SKP1, SLA, SLAMF1, SLAMF7, SLC16A14, SLC16A3, SLC16A6, SLC16A7, SLC17A5, SLC18A2, SLC1A5, SLC25A25, SLC25A3, SLC25A4, SLC25A5, SLC25A6, SLC26A2, SLC29A1, SLC2A3, SLC31A2, SLC37A2, SLC38A1, SLC38A2, SLC39A6, SLC3A2, SLC40A1, SLC41A1, SLC43A2, SLC44A2, SLC45A3, SLC46A3, SLC4A4, SLC4A7, SLC5A3, SLC6A17, SLC6A6, SLC7A2, SLC7A7, SLCO2B1, SLCO3A1, SLCO4A1, SLF2, SLK, SLTM, SMAD1, SMAD3, SMAD7, SMAD9, SMAP2, SMARCA5, SMARCD1, SMARCD3, SMC1A, SMC4, SMDT1, SMIM3, SMOC2, SMPD2, SMS, SMTN, SMYD2, SNAI2, SNCA, SNRK, SNRPB, SNRPB2, SNRPD1, SNRPG, SNTB1, SNTB2, SNX10, SNX17, SNX30, SNX6, SNX8, SOD1, SOD2, SORBS1, SORBS2, SORBS3, SORL1, SORT1, SOX18, SOX4, SOX7, SOX9, SPARC, SPARCL1, SPATA13, SPECC1, SPEN, SPI1, SPN, SPOCK2, SPON1, SPON2, SPPL2A, SPRED1, SPRY1, SPRY2, SPTAN1, SPTBN1, SPTLC2, SPTY2D1, SQSTM1, SRGAP2, SRGN, SRP19, SRSF2, SRSF3, SRSF5, SRSF6, SRSF7, SSB, SSH2, SSR4, ST3GAL1, ST3GAL4, ST3GAL6, ST6GALNAC4, ST7, ST8SIA4, ST8SIA5, STAB1, STAG2, STAP1, STARD13, STARD8, STAT6, STC1, STEAP1, STEAP2, STEAP4, STK10, STK17A, STK17B, STK26, STK38L, STK4, STOM, STON2, STRIP2, STX11, STX3, STX7, STXBP5, STXBP6, SUB1, SUCNR1, SUPT4H1, SUSD3, SUSD6, SWAP70, SYNE2, SYNE3, SYNGR2, SYNM, SYNPO, SYNPO2, SYS1, SYTL2, SYTL3, TACC1, TAF7, TAGLN, TAGLN2, TALDO1, TANC1, TANC2, TAOK3, TAP1, TARM1, TARS1, TAX1BP1, TBC1D1, TBC1D8, TBC1D9, TBX1, TC2N, TCF12, TCF4, TCF7, TCIM, TCIRG1, TCN2, TCP1, TEC, TEK, TENT5A, TEP1, TESC, TESK1, TESK2, TET2, TFEC, TFIP11, TFPI2, TFRC, TGFB1, TGFB2, TGFBI, TGFBR3, TGIF1, TGM2, TH, THBD, THBS1, THBS2, THBS4, THEMIS2, THSD1, THSD7A, THY1, TIAM1, TIE1, TIMP1, TIMP2, TIMP3, TINAGL1, TIPE1, TIPE3, TJP1, TJP2, TKT, TLE3, TLN1, TLR2, TLR4, TLR7, TM4SF1, TM4SF18, TMBIM1, TMBIM4, TMBIM6, TMEM109, TMEM119, TMEM123, TMEM131, TMEM160, TMEM170A, TMEM176B, TMEM205, TMEM219, TMEM256, TMEM263, TMEM273, TMEM35B, TMEM37, TMEM47, TMEM50B, TMEM61, TMEM86A, TMEM88, TMOD1, TMOD2, TMOD3, TMSB10, TMSB4X, TMTC1, TNC, TNFAIP3, TNFAIP6, TNFAIP8, TNFRSF12A, TNFRSF18, TNFRSF1B, TNFRSF21, TNFRSF25, TNFSF13, TNFSF14, TNFSF8, TNFSF9, TNIK, TNIP1, TNIP2, TNNT1, TNS3, TNXB, TOB1, TOP1, TOPORS, TOR1A, TOR1B, TOR3A, TP53BP2, TP53INP2, TPD52, TPH2, TPM1, TPM2, TPM3, TPM4, TPMT, TPP1, TPPP3, TPST2, TPT1, TRAF1, TRAF4, TRAM1, TRAPPC10, TRIM8, TRIP10, TRIR, TRPC6, TRPS1, TRPV2, TSC22D1, TSC22D2, TSEN34, TSHZ2, TSKU, TSPAN13, TSPAN5, TSPAN7, TSPAN9, TSPO, TTC39B, TTI2, TTN, TTYH1, TUBB2A, TULP4, TUSC3, TUT4, TWF2, TXN, TXNDC17, TXNL1, TXNRD1, U2AF1, UACA, UAP1, UBA52, UBB, UBE2D2, UBE2D3, UBE2H, UBE2I, UBE2L3, UBE2S, UBN1, UBTD1, UCHL3, UCP2, UGP2, UNC119, UNC13D, UNC93B1, UPRT, USHBP1, USP12, USP15, USP31, UTP14A, UTP3, UTRN, UXT, VAMP5, VASH1, VASN, VCAN, VCF1, VCL, VEGFA, VEGFC, VIM, VMP1, VPS13C, VPS35, VRK2, VSIR, VWA5A, VWF, WASHC2A, WASHC4, WDFY1, WDFY3, WDR1, WDR12, WDR26, WDR43, WDR74, WFDC1, WFDC2, WFS1, WIPF1, WNK1, WNT2B, WSB1, WWP1, WWTR1, XBP1, XG, XPR1, XRN2, YBX1, YBX3, YES1, YWHAE, YWHAH, YWHAQ, ZBTB1, ZBTB33, ZBTB38, ZBTB7A, ZC3H12C, ZC3H15, ZC3HAV1, ZCCHC2, ZCCHC24, ZDHHC18, ZDHHC20, ZEB1, ZEB2, ZFAND6, ZFHX3, ZFP36, ZFP36L1, ZFPM2, ZMIZ1, ZNF24, ZNF326, ZNF385D, ZNF521, ZNF593, ZNF608, ZNF609, ZNF704, ZNRF1, ZNRF2, ZPR1, ZYX
Column: 42003_2025_8085_MOESM2_ESM.xlsx-Fig2A-AP-f

Paper: PMC12015367 (part 1 of 2)
